Paper: PMC7195437 (part 1 of 2)
Gene lists read by software from the paper's tables and supplementary files (Rummagene). Names were converted to human gene symbols, whatever the organism studied; row order is not kept.

Column: 42003_2020_937_MOESM3_ESM.xlsx-SD2-cis-regulated_blood_eGenes_mapped_from_lifespan_genetic_association_data
Caption: Supplementary Fig. **1**  Supplementary Data
Genes (118): ABT1, ACAD10, ACP5, ADD1, ALDH2, AP1M2, AP4B1, ARPC3, ATP6V0A1, ATRAID, BCL3, BECN1, BTN2A1, BTN2A2, BTN3A1, BTN3A2, BTN3A3, C12orf76, CABLES2, CDKN2A, CDKN2B, CIB1, CMTR2, COL11A2, CTSH, DCLRE1B, DDAH2, DHODH, DHX38, DHX58, FAM216A, FES, FURIN, GPN3, GRK4, H1-2, H2BC12, H2BC5, H3C4, H4C8, HDDC3, HECTD4, HLA-DMB, HLA-DOB, HLA-DQA1, HLA-DQA2, HLA-DQB1, HLA-DQB2, HLA-DRB1, HLA-DRB5, HMGN4, HP, HSD17B1, HSPA1B, HTT, HVCN1, HYKK, ICAM1, IREB2, KHK, KRTCAP3, LAMA5, LRPAP1, LY6G5B, LY6G5C, MAN2A2, MAPKAPK5, MLX, MRPL18, MSANTD1, NAA25, NECTIN2, NOP14, NRBP1, NT5C3B, OAS2, OCIAD1, OCIAD2, OSBPL2, PHETA1, PHLPP2, PHTF1, PPTC7, PRRT1, PRSS16, PSMA4, PSMB9, PSMC3IP, PTPN22, RCCD1, RGS12, RNF4, S1PR5, SDSL, SH2B3, SH3YL1, SKIC2, SLAIN2, SLC17A3, SLC22A1, SLC22A3, SLC44A2, SLC5A6, SLC75A1, SMARCA4, TAP2, TCTN1, TIMM29, TMEM116, TOMM40, TRAFD1, TRIM38, TXK, TXNL4B, UNC45A, VPS29, ZFYVE28, ZNF19

Column: 42003_2020_937_MOESM3_ESM.xlsx-SD2-Unnamed_1
Caption: Supplementary Fig. **1**  Supplementary Data
Genes (123): ABT1, ACAD10, ACP5, ADD1, ALDH2, AP1M2, AP4B1, ARPC3, ATP6V0A1, ATRAID, BCL3, BECN1, BTN2A1, BTN2A2, BTN3A1, BTN3A2, BTN3A3, C12orf76, CABLES2, CDKN2A, CDKN2B, CIB1, CMTR2, COL11A2, CTSH, DCLRE1B, DDAH2, DHODH, DHX38, DHX58, FAM216A, FES, FURIN, GPN3, GRK4, H1-2, H2AC8, H2BC12, H2BC5, H2BC9, H3C2, H3C4, H3C6, H4C5, H4C8, HDDC3, HECTD4, HLA-DMB, HLA-DOB, HLA-DQA1, HLA-DQA2, HLA-DQB1, HLA-DQB2, HLA-DRB1, HLA-DRB5, HMGN4, HP, HSD17B1, HSPA1B, HTT, HVCN1, HYKK, ICAM1, IREB2, KHK, KRTCAP3, LAMA5, LRPAP1, LY6G5B, LY6G5C, MAN2A2, MAPKAPK5, MLX, MRPL18, MSANTD1, NAA25, NECTIN2, NOP14, NRBP1, NT5C3B, OAS2, OCIAD1, OCIAD2, OSBPL2, PHETA1, PHLPP2, PHTF1, PPTC7, PRRT1, PRSS16, PSMA4, PSMB9, PSMC3IP, PTPN22, RCCD1, RGS12, RNF4, S1PR5, SDSL, SH2B3, SH3YL1, SKIC2, SLAIN2, SLC17A3, SLC22A1, SLC22A3, SLC44A2, SLC5A6, SLC75A1, SMARCA4, TAP2, TCTN1, TIMM29, TMEM116, TOMM40, TRAFD1, TRIM38, TXK, TXNL4B, UNC45A, VPS29, ZFYVE28, ZNF19

Column: 42003_2020_937_MOESM3_ESM.xlsx-SD2-Unnamed_8
Caption: Supplementary Fig. **1**  Supplementary Data
Genes (124): ABT1, ACAD10, ACP5, ADD1, ALDH2, AP1M2, AP4B1, ARPC3, ATP6V0A1, ATRAID, BCL3, BECN1, BTN2A1, BTN2A2, BTN3A1, BTN3A2, BTN3A3, C12orf76, CABLES2, CDKN2A, CDKN2B, CIB1, CMTR2, COL11A2, CTSH, DCLRE1B, DDAH2, DHODH, DHX38, DHX58, FAM216A, FES, FNDC3A, FURIN, GPN3, GRK4, H1-2, H2AC8, H2BC12, H2BC5, H2BC9, H3C2, H3C4, H3C6, H4C5, H4C8, HDDC3, HECTD4, HLA-DMB, HLA-DOB, HLA-DQA1, HLA-DQA2, HLA-DQB1, HLA-DQB2, HLA-DRB1, HLA-DRB5, HMGN4, HP, HSD17B1, HSPA1B, HTT, HVCN1, HYKK, ICAM1, IREB2, KHK, KRTCAP3, LAMA5, LRPAP1, LY6G5B, LY6G5C, MAN2A2, MAPKAPK5, MLX, MRPL18, MSANTD1, NAA25, NECTIN2, NOP14, NRBP1, NT5C3B, OAS2, OCIAD1, OCIAD2, OSBPL2, PHETA1, PHLPP2, PHTF1, PPTC7, PRRT1, PRSS16, PSMA4, PSMB9, PSMC3IP, PTPN22, RCCD1, RGS12, RNF4, S1PR5, SDSL, SH2B3, SH3YL1, SKIC2, SLAIN2, SLC17A3, SLC22A1, SLC22A3, SLC44A2, SLC5A6, SLC75A1, SMARCA4, TAP2, TCTN1, TIMM29, TMEM116, TOMM40, TRAFD1, TRIM38, TXK, TXNL4B, UNC45A, VPS29, ZFYVE28, ZNF19

Column: 42003_2020_937_MOESM3_ESM.xlsx-SD4-eGenes_with_gene_essentiality; 42003_2020_937_MOESM3_ESM.xlsx-SD4-Unnamed_2
Caption: Supplementary Fig. **1**  Supplementary Data
Genes (18): ARPC3, BCL3, BTN3A2, BTN3A3, CDKN2A, CDKN2B, CTSH, FES, GRK4, HP, KHK, MAPKAPK5, NRBP1, PSMB9, PTPN22, SLC22A3, SMARCA4, TXK

Column: 42003_2020_937_MOESM3_ESM.xlsx-SD5-Unnamed_1
Caption: Supplementary Fig. **1**  Supplementary Data
Genes (8): ALDH2, COL11A2, DHODH, HLA-DRB1, ICAM1, MAPKAPK5, PSMB9, S1PR5

Column: 42003_2020_937_MOESM3_ESM.xlsx-SD6-eGenes_predicted_to_be_tractable_for_the_development_of_small_molecules
Caption: Supplementary Fig. **1**  Supplementary Data
Genes (19): CTSH, FES, GRK4, HDDC3, HLA-DRB5, HSD17B1, HSPA1B, HTT, KHK, MLX, NRBP1, PSMA4, PTPN22, RGS12, SDSL, SLC22A1, SLC22A3, SMARCA4, TXK

Column: 42003_2020_937_MOESM3_ESM.xlsx-SD7-3D_mapping_in_GM12878_from_lifespan_genetic_association_data
Caption: Supplementary Fig. **1**  Supplementary Data
Genes (88): AARSD1, ABT1, ACAD10, ACAT2, ADD1, AGPAT4, ALDH2, APOC2, APOC4, BLM, BRAP, BRD2, BTN1A1, BTN2A1, BTN2A2, BTN3A2, BTN3A3, BTNL2, CCR10, CDKN2B, CHRNA5, CLPTM1, CNTD1, CNTNAP1, COA3, GRK4, H1-1, H1-3, H1-5, H1-6, H2AC11, H2AC13, H2AC7, H2BC11, H2BC12, H2BC13, H2BC15, H3C12, H3C4, H4C11, H4C3, H4C8, HFE, HLA-DMA, HLA-DOB, HLA-DQA1, HLA-DQB1, HLA-DQB2, HLA-DRA, HLA-DRB1, HMGN4, HTT, HYKK, IFNA10, IFNA14, IFNA16, IFNA17, IFNA21, IFNA4, IFNA7, IGF2R, IREB2, MAP3K4, MAPKAPK5, MAS1, MRPL18, MSANTD1, MTAP, NOP14, OR2B2, PLEKHH3, PLG, PNLDC1, PPP1CC, PSMC3IP, SKIC8, SLC75A1, TCP1, TNIP2, TRAFD1, TUBG2, VPS25, WNK4, WTAP, ZKSCAN8, ZNF184, ZNF322, ZSCAN16

Column: 42003_2020_937_MOESM3_ESM.xlsx-SD7-Unnamed_1
Caption: Supplementary Fig. **1**  Supplementary Data
Genes (115): AARSD1, ABT1, ACAD10, ACAT2, ADD1, AGPAT4, ALDH2, APOC2, APOC4, BLM, BRAP, BRD2, BTN1A1, BTN2A1, BTN2A2, BTN3A2, BTN3A3, BTNL2, CCR10, CDKN2B, CHRNA5, CLPTM1, CNTD1, CNTNAP1, COA3, GRK4, H1-1, H1-3, H1-5, H1-6, H2AC11, H2AC12, H2AC13, H2AC14, H2AC15, H2AC16, H2AC17, H2AC4, H2AC7, H2AC8, H2BC11, H2BC12, H2BC13, H2BC14, H2BC15, H2BC17, H2BC9, H3C1, H3C10, H3C11, H3C12, H3C2, H3C4, H3C6, H3C7, H3C8, H4C1, H4C11, H4C12, H4C13, H4C2, H4C3, H4C4, H4C5, H4C6, H4C7, H4C8, H4C9, HFE, HLA-DMA, HLA-DOB, HLA-DQA1, HLA-DQB1, HLA-DQB2, HLA-DRA, HLA-DRB1, HMGN4, HTT, HYKK, IFNA10, IFNA14, IFNA16, IFNA17, IFNA21, IFNA4, IFNA7, IGF2R, IREB2, MAP3K4, MAPKAPK5, MAS1, MRPL18, MSANTD1, MTAP, NOP14, OR2B2, PLEKHH3, PLG, PNLDC1, PPP1CC, PSMC3IP, SKIC8, SLC75A1, SOD2, TCP1, TNIP2, TRAFD1, TUBG2, VPS25, WNK4, WTAP, ZKSCAN8, ZNF184, ZNF322, ZSCAN16

Column: 42003_2020_937_MOESM3_ESM.xlsx-SD7-Unnamed_8
Caption: Supplementary Fig. **1**  Supplementary Data
Genes (116): AARSD1, ABT1, ACAD10, ACAT2, ADD1, AGPAT4, ALDH2, APOC2, APOC4, BLM, BRAP, BRD2, BTN1A1, BTN2A1, BTN2A2, BTN3A2, BTN3A3, BTNL2, CCR10, CDKN2B, CHRNA5, CLPTM1, CNTD1, CNTNAP1, COA3, FNDC3A, GRK4, H1-1, H1-3, H1-5, H1-6, H2AC11, H2AC12, H2AC13, H2AC14, H2AC15, H2AC16, H2AC17, H2AC4, H2AC7, H2AC8, H2BC11, H2BC12, H2BC13, H2BC14, H2BC15, H2BC17, H2BC9, H3C1, H3C10, H3C11, H3C12, H3C2, H3C4, H3C6, H3C7, H3C8, H4C1, H4C11, H4C12, H4C13, H4C2, H4C3, H4C4, H4C5, H4C6, H4C7, H4C8, H4C9, HFE, HLA-DMA, HLA-DOB, HLA-DQA1, HLA-DQB1, HLA-DQB2, HLA-DRA, HLA-DRB1, HMGN4, HTT, HYKK, IFNA10, IFNA14, IFNA16, IFNA17, IFNA21, IFNA4, IFNA7, IGF2R, IREB2, MAP3K4, MAPKAPK5, MAS1, MRPL18, MSANTD1, MTAP, NOP14, OR2B2, PLEKHH3, PLG, PNLDC1, PPP1CC, PSMC3IP, SKIC8, SLC75A1, SOD2, TCP1, TNIP2, TRAFD1, TUBG2, VPS25, WNK4, WTAP, ZKSCAN8, ZNF184, ZNF322, ZSCAN16

Column: 42003_2020_937_MOESM3_ESM.xlsx-SD9-Blood_cis-eQTL_3D_mapped_genes
Caption: Supplementary Fig. **1**  Supplementary Data
Genes (34): ABT1, ACAD10, ADD1, ALDH2, BTN2A1, BTN2A2, BTN3A2, BTN3A3, CDKN2B, GRK4, H2AC8, H2BC12, H2BC9, H3C2, H3C4, H3C6, H4C5, H4C8, HLA-DOB, HLA-DQA1, HLA-DQB1, HLA-DQB2, HLA-DRB1, HMGN4, HTT, HYKK, IREB2, MAPKAPK5, MRPL18, MSANTD1, NOP14, PSMC3IP, SLC75A1, TRAFD1

Column: 42003_2020_937_MOESM3_ESM.xlsx-SD12-Unnamed_1
Caption: Supplementary Fig. **1**  Supplementary Data
Genes (1610): ADNP, ADNP2, AEBP1, AEBP2, AHCTF1, AHDC1, AHR, AHRR, AIRE, AKAP8, AKAP8L, AKNA, ALX1, ALX3, ALX4, ANHX, ANKZF1, AR, ARGFX, ARHGAP35, ARID2, ARID3A, ARID3B, ARID3C, ARID5A, ARID5B, ARNT, ARNT2, ARX, ASCL1, ASCL2, ASCL3, ASCL4, ASCL5, ASH1L, ATF1, ATF2, ATF3, ATF4, ATF5, ATF6, ATF6B, ATF7, ATMIN, ATOH1, ATOH7, ATOH8, BACH1, BACH2, BARHL1, BARHL2, BARX1, BARX2, BATF, BATF2, BATF3, BAZ2A, BAZ2B, BBX, BCL11A, BCL11B, BCL6, BCL6B, BHLHA15, BHLHA9, BHLHE22, BHLHE23, BHLHE40, BHLHE41, BMAL1, BMAL2, BNC1, BNC2, BPTF, BRF2, BSX, CAMTA1, CAMTA2, CARF, CASZ1, CBLL2, CBX2, CC2D1A, CCDC17, CDC5L, CDX1, CDX2, CDX4, CEBPA, CEBPB, CEBPD, CEBPE, CEBPG, CEBPZ, CENPA, CENPB, CENPS, CENPT, CENPX, CGGBP1, CHAMP1, CHCHD3, CIC, CLOCK, CPEB1, CPXCR1, CREB1, CREB3, CREB3L1, CREB3L2, CREB3L3, CREB3L4, CREB5, CREBL2, CREBZF, CREM, CRX, CSRNP1, CSRNP2, CSRNP3, CTCF, CTCFL, CUX1, CUX2, CXXC1, CXXC4, CXXC5, DACH1, DACH2, DBP, DBX1, DBX2, DDIT3, DEAF1, DLX1, DLX2, DLX3, DLX4, DLX5, DLX6, DMBX1, DMRT1, DMRT2, DMRT3, DMRTA1, DMRTA2, DMRTB1, DMRTC2, DMTF1, DNMT1, DNTTIP1, DOT1L, DPF1, DPF3, DPRX, DR1, DRAP1, DRGX, DUX4, DUXA, DZIP1, E2F1, E2F2, E2F3, E2F4, E2F5, E2F6, E2F7, E2F8, E4F1, EBF1, EBF2, EBF3, EBF4, EEA1, EGR1, EGR2, EGR3, EGR4, EHF, ELF1, ELF2, ELF3, ELF4, ELF5, ELK1, ELK3, ELK4, EMX1, EMX2, EN1, EN2, EOMES, EPAS1, ERF, ERG, ESR1, ESR2, ESRRA, ESRRB, ESRRG, ESX1, ETS1, ETS2, ETV1, ETV2, ETV3, ETV3L, ETV4, ETV5, ETV6, ETV7, EVX1, EVX2, FAM170A, FBXL19, FERD3L, FEV, FEZF1, FEZF2, FIGLA, FIZ1, FLI1, FLYWCH1, FOS, FOSB, FOSL1, FOSL2, FOXA1, FOXA2, FOXA3, FOXB1, FOXB2, FOXC1, FOXC2, FOXD1, FOXD2, FOXD3, FOXD4, FOXD4L1, FOXD4L3, FOXD4L4, FOXD4L5, FOXD4L6, FOXE1, FOXE3, FOXF1, FOXF2, FOXG1, FOXH1, FOXI1, FOXI2, FOXI3, FOXJ1, FOXJ2, FOXJ3, FOXK1, FOXK2, FOXL1, FOXL2, FOXM1, FOXN1, FOXN2, FOXN3, FOXN4, FOXO1, FOXO3, FOXO4, FOXO6, FOXP1, FOXP2, FOXP3, FOXP4, FOXQ1, FOXR1, FOXR2, FOXS1, GABPA, GATA1, GATA2, GATA3, GATA4, GATA5, GATA6, GATAD2A, GATAD2B, GBX1, GBX2, GCM1, GCM2, GFI1, GFI1B, GLI1, GLI2, GLI3, GLI4, GLIS1, GLIS2, GLIS3, GLMP, GLYR1, GMEB1, GMEB2, GPBP1, GPBP1L1, GRHL1, GRHL2, GRHL3, GSC, GSC2, GSX1, GSX2, GTF2B, GTF2I, GTF2IRD1, GTF2IRD2, GTF2IRD2B, GTF3A, GZF1, HAND1, HAND2, HBP1, HDX, HELT, HES1, HES2, HES3, HES4, HES5, HES6, HES7, HESX1, HEY1, HEY2, HEYL, HHEX, HIC1, HIC2, HIF1A, HIF3A, HINFP, HIVEP1, HIVEP2, HIVEP3, HLF, HLX, HMBOX1, HMG20A, HMG20B, HMGA1, HMGA2, HMGN3, HMX1, HMX2, HMX3, HNF1A, HNF1B, HNF4A, HNF4G, HOMEZ, HOXA1, HOXA10, HOXA11, HOXA13, HOXA2, HOXA3, HOXA4, HOXA5, HOXA6, HOXA7, HOXA9, HOXB1, HOXB13, HOXB2, HOXB3, HOXB4, HOXB5, HOXB6, HOXB7, HOXB8, HOXB9, HOXC10, HOXC11, HOXC12, HOXC13, HOXC4, HOXC5, HOXC6, HOXC8, HOXC9, HOXD1, HOXD10, HOXD11, HOXD12, HOXD13, HOXD3, HOXD4, HOXD8, HOXD9, HSF1, HSF2, HSF4, HSF5, HSFX1, HSFX2, HSFY1, HSFY2, IKZF1, IKZF2, IKZF3, IKZF4, IKZF5, INSM1, INSM2, IRF1, IRF2, IRF3, IRF4, IRF5, IRF6, IRF7, IRF8, IRF9, IRX1, IRX2, IRX3, IRX4, IRX5, IRX6, ISL1, ISL2, ISX, JAZF1, JDP2, JRK, JRKL, JUN, JUNB, JUND, KAT7, KCMF1, KCNIP3, KDM2A, KDM2B, KDM5B, KIN, KLF1, KLF10, KLF11, KLF12, KLF13, KLF14, KLF15, KLF16, KLF17, KLF2, KLF3, KLF4, KLF5, KLF6, KLF7, KLF8, KLF9, KMT2A, KMT2B, L3MBTL1, L3MBTL3, L3MBTL4, LBX1, LBX2, LCOR, LCORL, LEF1, LEUTX, LHX1, LHX2, LHX3, LHX4, LHX5, LHX6, LHX8, LHX9, LIN28A, LIN28B, LIN54, LMX1A, LMX1B, LTF, LYL1, MAF, MAFA, MAFB, MAFF, MAFG, MAFK, MAX, MAZ, MBD1, MBD2, MBD3, MBD4, MBD6, MBNL2, MECOM, MECP2, MEF2A, MEF2B, MEF2C, MEF2D, MEIS1, MEIS2, MEIS3, MEOX1, MEOX2, MESP1, MESP2, MGA, MITF, MIXL1, MKX, MLX, MLXIP, MLXIPL, MNT, MNX1, MSANTD1, MSANTD3, MSANTD4, MSC, MSGN1, MSX1, MSX2, MTERF1, MTERF2, MTERF3, MTERF4, MTF1, MTF2, MXD1, MXD3, MXD4, MXI1, MYB, MYBL1, MYBL2, MYC, MYCL, MYCN, MYF5, MYF6, MYNN, MYOD1, MYOG, MYPOP, MYRF, MYRFL, MYSM1, MYT1, MYT1L, MZF1, NACC2, NAIF1, NANOG, NANOGNB, NANOGP8, NCOA1, NCOA2, NCOA3, NEUROD1, NEUROD2, NEUROD4, NEUROD6, NEUROG1, NEUROG2, NEUROG3, NFAT5, NFATC1, NFATC2, NFATC3, NFATC4, NFE2, NFE2L1, NFE2L2, NFE2L3, NFIA, NFIB, NFIC, NFIL3, NFIX, NFKB1, NFKB2, NFX1, NFXL1, NFYA, NFYB, NFYC, NHLH1, NHLH2, NKRF, NME2, NOBOX, NOTO, NPAS1, NPAS2, NPAS3, NPAS4, NR0B1, NR1D1, NR1D2, NR1H2, NR1H3, NR1H4, NR1I2, NR1I3, NR2C1, NR2C2, NR2E1, NR2E3, NR2F1, NR2F2, NR2F6, NR3C1, NR3C2, NR4A1, NR4A2, NR4A3, NR5A1, NR5A2, NR6A1, NRF1, NRL, OLIG1, OLIG2, OLIG3, ONECUT1, ONECUT2, ONECUT3, OSR1, OSR2, OTP, OTX1, OTX2, OVOL1, OVOL2, OVOL3, PA2G4, PATZ1, PAX1, PAX2, PAX3, PAX4, PAX5, PAX6, PAX7, PAX8, PAX9, PBX1, PBX2, PBX3, PBX4, PCGF2, PCGF6, PDX1, PEG3, PGR, PHF1, PHF20, PHF21A, PHOX2A, PHOX2B, PIN1, PITX1, PITX2, PITX3, PKNOX1, PKNOX2, PLAG1, PLAGL1, PLAGL2, PLSCR1, POGK, POU1F1, POU2AF1, POU2F1, POU2F2, POU2F3, POU3F1, POU3F2, POU3F3, POU3F4, POU4F1, POU4F2, POU4F3, POU5F1, POU5F1B, POU5F2, POU6F1, POU6F2, PPARA, PPARD, PPARG, PRDM1, PRDM10, PRDM12, PRDM13, PRDM14, PRDM15, PRDM16, PRDM2, PRDM4, PRDM5, PRDM6, PRDM8, PRDM9, PREB, PRMT3, PROP1, PROX1, PROX2, PRR12, PRRX1, PRRX2, PTF1A, PURA, PURB, PURG, RAG1, RARA, RARB, RARG, RAX, RAX2, RBAK, RBCK1, RBPJ, RBPJL, RBSN, REL, RELA, RELB, REPIN1, REST, REXO4, RFX1, RFX2, RFX3, RFX4, RFX5, RFX6, RFX7, RFX8, RHOXF1, RHOXF2, RHOXF2B, RLF, RORA, RORB, RORC, RREB1, RUNX1, RUNX2, RUNX3, RXRA, RXRB, RXRG, SAFB, SAFB2, SALL1, SALL2, SALL3, SALL4, SATB1, SATB2, SCAND3, SCMH1, SCML4, SCRT1, SCRT2, SCX, SEBOX, SETBP1, SETDB1, SETDB2, SGSM2, SHOX, SHOX2, SIM1, SIM2, SIX1, SIX2, SIX3, SIX4, SIX5, SIX6, SKI, SKIL, SKOR1, SKOR2, SLC2A4RG, SMAD1, SMAD3, SMAD4, SMAD5, SMAD9, SMYD3, SNAI1, SNAI2, SNAI3, SNAPC2, SNAPC4, SNAPC5, SOHLH1, SOHLH2, SON, SOX1, SOX10, SOX11, SOX12, SOX13, SOX14, SOX15, SOX17, SOX18, SOX2, SOX21, SOX3, SOX30, SOX4, SOX5, SOX6, SOX7, SOX8, SOX9, SP1, SP100, SP110, SP140, SP140L, SP2, SP3, SP4, SP5, SP6, SP7, SP8, SP9, SPDEF, SPEN, SPI1, SPIB, SPIC, SPZ1, SRCAP, SREBF1, SREBF2, SRF, SRY, ST18, STAT1, STAT2, STAT3, STAT4, STAT5A, STAT5B, STAT6, TAL1, TAL2, TBP, TBPL1, TBPL2, TBR1, TBX1, TBX10, TBX15, TBX18, TBX19, TBX2, TBX20, TBX21, TBX22, TBX3, TBX4, TBX5, TBX6, TBXT, TCF12, TCF15, TCF20, TCF21, TCF23, TCF24, TCF3, TCF4, TCF7, TCF7L1, TCF7L2, TCFL5, TEAD1, TEAD2, TEAD3, TEAD4, TEF, TERB1, TERF1, TERF2, TET1, TET2, TET3, TF, TFAP2A, TFAP2B, TFAP2C, TFAP2D, TFAP2E, TFAP4, TFCP2, TFCP2L1, TFDP1, TFDP2, TFDP3, TFE3, TFEB, TFEC, TGIF1, TGIF2, TGIF2LX, TGIF2LY, THAP1, THAP10, THAP11, THAP12, THAP2, THAP3, THAP4, THAP5, THAP6, THAP7, THAP8, THAP9, THRA, THRB, THYN1, TIGD1, TIGD2, TIGD3, TIGD4, TIGD5, TIGD6, TIGD7, TLX1, TLX2, TLX3, TMF1, TOPORS, TP53, TP63, TP73, TPRX1, TRAFD1, TRERF1, TRPS1, TSC22D1, TSHZ1, TSHZ2, TSHZ3, TTF1, TWIST1, TWIST2, UBP1, UNCX, USF1, USF2, USF3, VAX1, VAX2, VDR, VENTX, VEZF1, VSX1, VSX2, WIZ, WT1, XBP1, XPA, YBX1, YBX2, YBX3, YY1, YY2, ZBED1, ZBED11, ZBED2, ZBED3, ZBED4, ZBED5, ZBED6, ZBTB1, ZBTB10, ZBTB11, ZBTB12, ZBTB14, ZBTB16, ZBTB17, ZBTB18, ZBTB2, ZBTB20, ZBTB21, ZBTB22, ZBTB24, ZBTB25, ZBTB26, ZBTB3, ZBTB32, ZBTB33, ZBTB34, ZBTB35, ZBTB37, ZBTB38, ZBTB39, ZBTB4, ZBTB40, ZBTB41, ZBTB42, ZBTB43, ZBTB44, ZBTB45, ZBTB46, ZBTB47, ZBTB48, ZBTB49, ZBTB5, ZBTB6, ZBTB7A, ZBTB7B, ZBTB7C, ZBTB8A, ZBTB8B, ZBTB9, ZC3H8, ZEB1, ZEB2, ZFAT, ZFHX2, ZFHX3, ZFHX4, ZFP1, ZFP14, ZFP2, ZFP28, ZFP3, ZFP30, ZFP37, ZFP41, ZFP42, ZFP57, ZFP62, ZFP64, ZFP69, ZFP69B, ZFP82, ZFP90, ZFP91, ZFP92, ZFPM1, ZFPM2, ZFX, ZFY, ZGLP1, ZGPAT, ZHX1, ZHX2, ZHX3, ZIC1, ZIC2, ZIC3, ZIC4, ZIC5, ZIK1, ZIM2, ZIM3, ZKSCAN1, ZKSCAN2, ZKSCAN3, ZKSCAN4, ZKSCAN5, ZKSCAN7, ZKSCAN8, ZMAT1, ZMAT4, ZNF10, ZNF100, ZNF101, ZNF107, ZNF112, ZNF114, ZNF117, ZNF12, ZNF121, ZNF124, ZNF132, ZNF133, ZNF134, ZNF135, ZNF136, ZNF138, ZNF14, ZNF140, ZNF141, ZNF142, ZNF143, ZNF146, ZNF148, ZNF154, ZNF155, ZNF157, ZNF16, ZNF160, ZNF165, ZNF169, ZNF17, ZNF174, ZNF175, ZNF177, ZNF18, ZNF180, ZNF181, ZNF182, ZNF184, ZNF189, ZNF19, ZNF195, ZNF197, ZNF2, ZNF20, ZNF200, ZNF202, ZNF205, ZNF207, ZNF208, ZNF211, ZNF212, ZNF213, ZNF214, ZNF215, ZNF217, ZNF219, ZNF22, ZNF221, ZNF222, ZNF223, ZNF224, ZNF225, ZNF226, ZNF227, ZNF229, ZNF23, ZNF230, ZNF232, ZNF233, ZNF234, ZNF235, ZNF236, ZNF239, ZNF24, ZNF248, ZNF25, ZNF250, ZNF251, ZNF253, ZNF254, ZNF256, ZNF257, ZNF26, ZNF260, ZNF263, ZNF264, ZNF266, ZNF267, ZNF268, ZNF273, ZNF274, ZNF275, ZNF276, ZNF277, ZNF28, ZNF280A, ZNF280B, ZNF280C, ZNF280D, ZNF281, ZNF282, ZNF283, ZNF284, ZNF285, ZNF286A, ZNF287, ZNF292, ZNF296, ZNF3, ZNF30, ZNF300, ZNF302, ZNF304, ZNF311, ZNF316, ZNF317, ZNF318, ZNF319, ZNF32, ZNF320, ZNF322, ZNF324, ZNF324B, ZNF326, ZNF329, ZNF331, ZNF333, ZNF334, ZNF335, ZNF337, ZNF33A, ZNF33B, ZNF34, ZNF341, ZNF343, ZNF345, ZNF346, ZNF347, ZNF35, ZNF350, ZNF354A, ZNF354B, ZNF354C, ZNF358, ZNF362, ZNF365, ZNF366, ZNF367, ZNF37A, ZNF382, ZNF383, ZNF384, ZNF385A, ZNF385B, ZNF385C, ZNF385D, ZNF391, ZNF394, ZNF395, ZNF396, ZNF397, ZNF398, ZNF404, ZNF407, ZNF408, ZNF41, ZNF410, ZNF414, ZNF415, ZNF416, ZNF417, ZNF418, ZNF419, ZNF420, ZNF423, ZNF425, ZNF426, ZNF428, ZNF429, ZNF43, ZNF430, ZNF431, ZNF432, ZNF433, ZNF436, ZNF438, ZNF439, ZNF44, ZNF440, ZNF441, ZNF442, ZNF443, ZNF444, ZNF445, ZNF446, ZNF449, ZNF45, ZNF451, ZNF454, ZNF460, ZNF461, ZNF462, ZNF467, ZNF468, ZNF469, ZNF470, ZNF471, ZNF473, ZNF474, ZNF479, ZNF48, ZNF480, ZNF483, ZNF484, ZNF485, ZNF486, ZNF487, ZNF488, ZNF490, ZNF491, ZNF492, ZNF493, ZNF496, ZNF497, ZNF500, ZNF501, ZNF502, ZNF503, ZNF506, ZNF507, ZNF510, ZNF511, ZNF512, ZNF512B, ZNF513, ZNF514, ZNF516, ZNF517, ZNF518A, ZNF518B, ZNF519, ZNF521, ZNF524, ZNF525, ZNF526, ZNF527, ZNF528, ZNF529, ZNF530, ZNF532, ZNF534, ZNF536, ZNF540, ZNF541, ZNF543, ZNF544, ZNF546, ZNF547, ZNF548, ZNF549, ZNF550, ZNF551, ZNF552, ZNF554, ZNF555, ZNF556, ZNF557, ZNF558, ZNF559, ZNF560, ZNF561, ZNF562, ZNF563, ZNF564, ZNF565, ZNF566, ZNF567, ZNF568, ZNF569, ZNF57, ZNF570, ZNF571, ZNF572, ZNF573, ZNF574, ZNF575, ZNF576, ZNF577, ZNF578, ZNF579, ZNF580, ZNF581, ZNF582, ZNF583, ZNF584, ZNF585A, ZNF585B, ZNF586, ZNF587, ZNF587B, ZNF589, ZNF592, ZNF594, ZNF595, ZNF596, ZNF597, ZNF598, ZNF599, ZNF600, ZNF605, ZNF606, ZNF607, ZNF608, ZNF609, ZNF610, ZNF611, ZNF613, ZNF614, ZNF615, ZNF616, ZNF618, ZNF619, ZNF620, ZNF621, ZNF623, ZNF624, ZNF625, ZNF626, ZNF627, ZNF628, ZNF629, ZNF630, ZNF639, ZNF641, ZNF644, ZNF646, ZNF648, ZNF649, ZNF652, ZNF653, ZNF654, ZNF655, ZNF658, ZNF66, ZNF660, ZNF662, ZNF664, ZNF665, ZNF667, ZNF668, ZNF669, ZNF670, ZNF671, ZNF672, ZNF674, ZNF675, ZNF676, ZNF677, ZNF678, ZNF679, ZNF680, ZNF681, ZNF682, ZNF683, ZNF684, ZNF687, ZNF688, ZNF689, ZNF69, ZNF691, ZNF692, ZNF695, ZNF696, ZNF697, ZNF699, ZNF7, ZNF70, ZNF700, ZNF701, ZNF703, ZNF704, ZNF705A, ZNF705B, ZNF705D, ZNF705G, ZNF706, ZNF707, ZNF708, ZNF709, ZNF71, ZNF710, ZNF711, ZNF713, ZNF714, ZNF716, ZNF717, ZNF718, ZNF721, ZNF724, ZNF726, ZNF727, ZNF728, ZNF729, ZNF730, ZNF732, ZNF735, ZNF736, ZNF737, ZNF74, ZNF740, ZNF746, ZNF747, ZNF749, ZNF750, ZNF75A, ZNF75D, ZNF76, ZNF761, ZNF763, ZNF764, ZNF765, ZNF766, ZNF768, ZNF77, ZNF770, ZNF771, ZNF772, ZNF773, ZNF774, ZNF775, ZNF776, ZNF777, ZNF778, ZNF780A, ZNF780B, ZNF782, ZNF783, ZNF784, ZNF785, ZNF786, ZNF787, ZNF789, ZNF79, ZNF790, ZNF791, ZNF792, ZNF793, ZNF799, ZNF8, ZNF80, ZNF800, ZNF804A, ZNF804B, ZNF805, ZNF808, ZNF81, ZNF813, ZNF814, ZNF816, ZNF821, ZNF823, ZNF827, ZNF829, ZNF83, ZNF830, ZNF831, ZNF835, ZNF836, ZNF837, ZNF84, ZNF841, ZNF843, ZNF844, ZNF845, ZNF846, ZNF85, ZNF850, ZNF852, ZNF853, ZNF860, ZNF865, ZNF875, ZNF878, ZNF879, ZNF880, ZNF883, ZNF888, ZNF891, ZNF90, ZNF91, ZNF92, ZNF93, ZNF98, ZNF99, ZSCAN1, ZSCAN10, ZSCAN12, ZSCAN16, ZSCAN18, ZSCAN2, ZSCAN20, ZSCAN21, ZSCAN22, ZSCAN23, ZSCAN25, ZSCAN26, ZSCAN29, ZSCAN30, ZSCAN31, ZSCAN32, ZSCAN4, ZSCAN5A, ZSCAN5B, ZSCAN5C, ZSCAN9, ZUP1, ZXDA, ZXDB, ZXDC, ZZZ3
